Paper: PMC11438297
Source: Rummagene, which extracts columns of genes from supplementary tables. Genes are given as human symbols even where the study used another organism, and not in the table's order.

Column: 12974_2024_3235_MOESM1_ESM.docx-0-AMBRA1
Genes (45): APOL1 ARNT ARSA ARSB ATF4 ATF6 ATG10 ATG101 ATG12 ATG16L1 ATG16L2 ATG2A ATG2B ATG3 ATG4A ATG4B ATG4C ATG4D ATG5 ATG7 ATG9A ATG9B ATIC BAG1 BAG3 BAK1 BAX BCL2 BCL2L1 BECN1 BID BIRC5 BIRC6 BNIP1 BNIP3 BNIP3L CALCOCO2 CAMKK2 CANX CAPN1 CAPN10 CAPN2 CAPNS1 CASP1 CASP3

Column: 12974_2024_3235_MOESM1_ESM.docx-0-CASP4
Genes (45): CASP8 CCL2 CCR2 CD46 CDKN1A CDKN1B CDKN2A CFLAR CHMP2B CHMP4B CLN3 CTSB CTSD CTSL CX3CL1 CXCR4 DAPK1 DAPK2 DDIT3 DIRAS3 DLC1 DNAJB1 DNAJB9 DRAM1 EDEM1 EEF2 EEF2K EGFR EIF2AK2 EIF2AK3 EIF2S1 EIF4EBP1 EIF4G1 ERBB2 ERN1 ERO1A FADD FAS FKBP1A FKBP1B FOS FOXO1 FOXO3 GAA SUPT20H

Column: 12974_2024_3235_MOESM1_ESM.docx-0-GABARAP
Genes (38): ATG13 ATG14 GABARAP GABARAPL1 GABARAPL2 GAPDH GNAI3 GOPC GRID1 GRID2 HDAC1 HDAC6 HGS HIF1A HSP90AB1 HSPA5 HSPA8 HSPB8 IFNG IKBKB IKBKE IL24 IRGM ITGA3 ITGA6 ITGB1 ITGB4 ITPR1 KIF5B KLHL24 LAMP1 LAMP2 MAP1LC3A MAP1LC3B MAP1LC3C MAP2K7 RACK1 RUBCN

Column: 12974_2024_3235_MOESM1_ESM.docx-0-MAPK1
Genes (46): MAPK3 MAPK8 MAPK8IP1 MAPK9 MBTPS2 MLST8 MTMR14 MTOR MYC NAF1 NAMPT NBR1 NCKAP1 NFE2L2 NFKB1 NKX2-3 NLRC4 NPC1 NRG1 NRG2 NRG3 P4HB PARP1 PEA15 PELP1 PEX14 PEX3 PIK3C3 PIK3R4 PINK1 PPP1R15A PRKAB1 PRKAR1A PRKCD PRKCQ PRKN PTEN PTK6 RAB11A RAB1A RAB24 RAB33B RAB5A RAB7A RAC1 RAF1

Column: 12974_2024_3235_MOESM1_ESM.docx-0-RB1
Genes (43): RB1CC1 RELA RGS19 RHEB RPS6KB1 RPTOR SAR1A SERPINA1 SESN2 SH3GLB1 SIRT1 SIRT2 SPHK1 SPNS1 SQSTM1 ST13 STK11 TBK1 TM9SF1 TMEM74 TNFSF10 TP53 TP53INP2 TP63 TP73 TSC1 TSC2 TUSC1 ULK1 ULK2 ULK3 USP10 UVRAG VAMP3 VAMP7 VEGFA VMP1 WDFY3 WDR45 WDR45B WIPI1 WIPI2 ZFYVE1

Column: 12974_2024_3235_MOESM1_ESM.docx-1-GENE
Genes (18): ARSA ATF4 BAK1 BNIP3L CAMKK2 CAPNS1 DDIT3 EIF2AK2 EIF4EBP1 FOXO3 MAPK3 NFKB1 NRG2 PEX3 PRKCD RELA ST13 ULK2

Column: 12974_2024_3235_MOESM1_ESM.docx-2-GENE
Genes (8): AMBRA1 BAK1 CAPNS1 EIF2AK2 EIF4EBP1 MAPK3 NFKB1 RELA

Column: 12974_2024_3235_MOESM1_ESM.docx-2-Nearest_gene
Genes (17): BAK1 CEBPZ CHRM4 CKAP5 DDHD2 DGKZ DOC2A F2 PCNX3 PLPP5 PRKD3 SLC39A8 SYNGAP1 TAOK2 TBX6 THAP8 TLCD3B
